Paper: PMC8296820
Gene lists read by software from the paper's tables and supplementary files (Rummagene). Names were converted to human gene symbols, whatever the organism studied; row order is not kept.

Column: Table_2.xlsx-Mutated_Genes-Gene
Caption: TP53 (n = 4), ZNF208 (n = 3), and BCOR (n = 3) ( **Supplementary Table 2**)  The gene somatic mutation distribution of TCGA all types of TETs patients  Click here for additional data file
Genes (314): A2ML1 ABCC2 ABLIM3 ADGRV1 AFDN AFF1 AFF2 AFF3 AGAP1 AHNAK2 AKT1 AMER1 ANKRD12 APCDD1 ARHGAP21 ARHGAP5 ARID2 ASH1L ASXL1 ATP10A ATP1A2 ATRN AXL BACH1 BCL11B BCOR BDP1 BLTP3B BRCA2 BRD4 CACNA1I CAPNS1 CARS1 CASS4 CBLC CCNL1 CD276 CDH11 CDK6 CDKN2A CEBPA CHD2 CHD3 CHEK1 CHEK2 CILK1 CLIP2 CLTC CNTRL COL11A1 COL17A1 COL4A1 COL5A2 COL6A5 COL6A6 COP1 CSMD2 CTCF CTNNA1 CTNNB1 CTNND2 CUL4A CUL4B CYLD DCHS1 DDX10 DDX5 DHX33 DHX37 DMD DMXL1 DNAH1 DNAH17 DNAH3 DNAH5 DNAJC27 DNM2 DOCK2 EBF1 EED EEF1A1 EIF1AX EP300 EPAS1 EPB41L1 EPG5 EPHA8 EPHB3 EPS15 ERBB2 ESCO2 EVI5L FANCI FAT4 FGF3 FIP1L1 FLG FLI1 FLT4 FLYWCH1 FNBP4 FOXA2 FOXD1 FOXN1 FZD10 GATAD2A GET4 GOLGA6L10 GRIN2A GRIP1 GTF2I GTF3C1 GYS1 H3-3B HECTD4 HECW2 HJURP HLA-DRB1 HOXA11 HRAS HTATSF1 ICE1 IDH1 IGF2 IL12RB1 INTS6L INTS9 IRF1 IRS1 IRX3 ITGAL ITM2A JPH3 KAT6A KDM2B KIF5B KIT KLHL6 KMT2C KPNA7 KRAS KRT19 KRT78 KRTAP4-8 L3MBTL3 LFNG LGALS3BP LIFR LRFN2 LRP1B LRP8 LRRC63 LUZP1 MAML2 MAP2K1 MAP3K1 MAP3K13 MAP3K4 MECOM MECP2 MGA MIB1 MLH1 MLH3 MLLT1 MORC2 MRGPRX3 MSH2 MSH3 MTAP MTMR8 MTOR MUC12 MUC16 MUC21 MUC4 MYH14 MYO10 NCOA2 NDRG1 NEXMIF NF1 NF2 NFE2L3 NIPBL NLGN4X NOD1 NOTCH1 NOTCH4 NPIPA2 NPIPB15 NR0B1 NR1H2 NR4A2 NRAS NRXN1 NSD1 NSD2 NT5C1B NUF2 NUTM2B OBSCN OTOGL PARP4 PAX7 PBRM1 PC PCLO PCSK7 PHEX PHF10 PHLDA1 PHOX2B PIK3C3 PIK3R1 PLA2G4C PLAG1 PLEKHG4B PLK2 PLXNA2 PLXNB2 POGLUT1 POLQ PPFIA3 PPP1R10 PPP2R1A PPP2R2A PPP4R4 PRDM1 PREX1 PRKDC PTCH1 PTPRD PVR RAB35 RAD51C RAD54L RBM15 RBMX RELN REV3L RGL1 RNF146 RNF213 RP1L1 RPGR RPL22 RPN1 RTL8A SCN1A SDHB SERP2 SETD1A SETD2 SETMAR SF3B1 SGK1 SIN3A SLC29A1 SLC34A2 SLC45A1 SMARCA4 SOX4 SPEN SPTY2D1 SREBF2 STAG2 STAT5B STAT6 SYNE1 SYNE2 TAF1L TAP1 TBK1 TENM4 TENT5C TET1 TET2 TET3 TKTL2 TMEM63B TNFAIP3 TP53 TPCN1 TPM3 TRAF2 TRIOBP TRPM5 TRRAP TSC2 TSHZ2 TSHZ3 TTC28 TTN UNC93B1 USP9X UTRN VCP VWA5B1 WDFY4 WDR81 WDR90 WIF1 ZAN ZBTB10 ZDBF2 ZFHX3 ZMYM3 ZNF208 ZNF487 ZNF536 ZNF658 ZNF727 ZNF91

Column: Table_4.xlsx-gene_mutations_of_TCGA_101_non--Gene
Caption: TETs from the TCGA cohort, the most frequent gene mutations were GTF2I (n = **4**)  The gene somatic mutation distribution of TCGA non-B3 and C patients  Click here for additional data file
Genes (181): AFDN AGAP1 AMER1 ARHGAP21 ARHGAP5 ATRN BCL11B BCOR BDP1 BRCA2 CACNA1I CAPNS1 CCNL1 CD276 CDH11 CDK6 CEBPA CHD3 CHEK2 CLIP2 CLTC CNTRL COL4A1 COL6A6 CSMD2 CTCF CTNNA1 CTNNB1 CTNND2 DDX10 DDX5 DHX33 DMD DMXL1 DNAH3 DNAH5 DNAJC27 DNM2 DOCK2 EIF1AX EPAS1 EPB41L1 EPG5 EPS15 ESCO2 EVI5L FAT4 FLYWCH1 FNBP4 FOXD1 FOXN1 FZD10 GATAD2A GET4 GOLGA6L10 GRIN2A GRIP1 GTF2I GTF3C1 GYS1 HECW2 HJURP HLA-DRB1 HOXA11 HRAS HTATSF1 INTS6L INTS9 ITM2A JPH3 KAT6A KDM2B KIF5B KPNA7 KRAS KRT78 KRTAP4-8 L3MBTL3 LFNG LGALS3BP LIFR LRFN2 LRP1B LRP8 LRRC63 LUZP1 MAML2 MAP2K1 MAP3K4 MECOM MGA MIB1 MORC2 MRGPRX3 MTAP MTMR8 MUC12 MUC16 MUC21 MUC4 MYH14 NCOA2 NDRG1 NEXMIF NF1 NIPBL NLGN4X NOD1 NOTCH4 NPIPA2 NPIPB15 NR0B1 NRAS NRXN1 NSD1 NT5C1B OBSCN OTOGL PAX7 PBRM1 PCLO PCSK7 PHEX PHOX2B PIK3C3 PIK3R1 PLAG1 PLEKHG4B PLXNB2 PPFIA3 PPP2R1A PPP4R4 PREX1 PTCH1 PTPRD RAD54L RBM15 REV3L RNF146 RNF213 RP1L1 RPGR SCN1A SETD1A SETMAR SF3B1 SLC29A1 SPEN SPTY2D1 SREBF2 STAT6 SYNE1 SYNE2 TAF1L TBK1 TENM4 TMEM63B TP53 TRAF2 TRPM5 TSC2 TTC28 TTN UNC93B1 USP9X UTRN VCP VWA5B1 WDFY4 WDR90 WIF1 ZAN ZBTB10 ZDBF2 ZMYM3 ZNF208 ZNF487 ZNF536 ZNF658 ZNF727 ZNF91

Column: Table_1.docx-0-AKT1
Caption: capture sequencing of 56 cancer-associated genes (Lung core TM 56 genes; Burning Rock Biotech; **Supplementary Table 1**)  The lists of 56 cancer-associated genes  Click here for additional data file
Genes (6): CCND1 EGFR FGFR2 KRAS NTRK2 RET

Column: Table_1.docx-0-ALK
Caption: capture sequencing of 56 cancer-associated genes (Lung core TM 56 genes; Burning Rock Biotech; **Supplementary Table 1**)  The lists of 56 cancer-associated genes  Click here for additional data file
Genes (6): CDK4 ERBB2 FGFR3 MYC NTRK3 ROS1

Column: Table_1.docx-0-ARAF
Caption: capture sequencing of 56 cancer-associated genes (Lung core TM 56 genes; Burning Rock Biotech; **Supplementary Table 1**)  The lists of 56 cancer-associated genes  Click here for additional data file
Genes (6): CDK6 ERBB3 FLT3 MAP2K1 PDGFRA SMO

Column: Table_1.docx-0-ATM
Caption: capture sequencing of 56 cancer-associated genes (Lung core TM 56 genes; Burning Rock Biotech; **Supplementary Table 1**)  The lists of 56 cancer-associated genes  Click here for additional data file
Genes (6): CDKN2A ERBB4 HRAS MET PIK3CA STK11

Column: Table_1.docx-0-BIM
Caption: capture sequencing of 56 cancer-associated genes (Lung core TM 56 genes; Burning Rock Biotech; **Supplementary Table 1**)  The lists of 56 cancer-associated genes  Click here for additional data file
Genes (6): CYP2D6 FGF19 JAK1 MTOR PTCH1 TP53

Column: Table_1.docx-0-BRAF
Caption: capture sequencing of 56 cancer-associated genes (Lung core TM 56 genes; Burning Rock Biotech; **Supplementary Table 1**)  The lists of 56 cancer-associated genes  Click here for additional data file
Genes (6): CTNNB1 FGF3 JAK2 NRAS PTEN TSC1

Column: Table_1.docx-0-BRCA1
Caption: capture sequencing of 56 cancer-associated genes (Lung core TM 56 genes; Burning Rock Biotech; **Supplementary Table 1**)  The lists of 56 cancer-associated genes  Click here for additional data file
Genes (6): DDR2 FGF4 KDR NRG1 RB1 TSC2

Column: Table_1.docx-0-BRCA2
Caption: capture sequencing of 56 cancer-associated genes (Lung core TM 56 genes; Burning Rock Biotech; **Supplementary Table 1**)  The lists of 56 cancer-associated genes  Click here for additional data file
Genes (6): DPYD FGFR1 KIT NTRK1 RAF1 UGT1A1

Column: Table_3.xlsx-Mutated_Genes-Gene
Caption: and type TCs+type B3 TETs were also listed and compared ( Figure 2 and **Supplementary Tables 3**)  The gene somatic mutation distribution of TCGA type B3 and C patients  Click here for additional data file
Genes (217): A2ML1 ABCC2 ABLIM3 ADGRV1 AFDN AFF1 AFF2 AFF3 AGAP1 AHNAK2 AKT1 ANKRD12 APCDD1 ARHGAP5 ARID2 ASH1L ASXL1 ATP10A ATP1A2 ATRN AXL BACH1 BDP1 BLTP3B BRCA2 BRD4 CACNA1I CARS1 CASS4 CBLC CDKN2A CEBPA CHD2 CHD3 CHEK1 CHEK2 CILK1 CLIP2 COL11A1 COL17A1 COL4A1 COL5A2 COL6A5 COP1 CSMD2 CTNND2 CUL4A CUL4B CYLD DCHS1 DHX37 DMD DMXL1 DNAH1 DNAH17 DNAH3 DNAH5 DOCK2 EBF1 EED EEF1A1 EP300 EPB41L1 EPHA8 EPHB3 ERBB2 EVI5L FANCI FAT4 FGF3 FIP1L1 FLG FLI1 FLT4 FOXA2 FOXN1 GATAD2A GET4 GRIP1 GTF2I GTF3C1 H3-3B HECTD4 HECW2 HTATSF1 ICE1 IDH1 IGF2 IL12RB1 INTS9 IRF1 IRS1 IRX3 ITGAL KAT6A KIT KLHL6 KMT2C KPNA7 KRT19 L3MBTL3 LGALS3BP LRFN2 LRRC63 LUZP1 MAML2 MAP3K1 MAP3K13 MECP2 MLH1 MLH3 MLLT1 MORC2 MRGPRX3 MSH2 MSH3 MTOR MUC16 MUC21 MUC4 MYH14 MYO10 NEXMIF NF1 NF2 NFE2L3 NIPBL NLGN4X NOD1 NOTCH1 NPIPA2 NPIPB15 NR0B1 NR1H2 NR4A2 NRAS NSD2 NT5C1B NUF2 NUTM2B PARP4 PAX7 PBRM1 PC PCLO PHEX PHF10 PHLDA1 PLA2G4C PLEKHG4B PLK2 PLXNA2 POGLUT1 POLQ PPFIA3 PPP1R10 PPP2R2A PRDM1 PREX1 PRKDC PTPRD PVR RAB35 RAD51C RBMX RELN REV3L RGL1 RNF146 RP1L1 RPL22 RPN1 RTL8A SCN1A SDHB SERP2 SETD2 SGK1 SIN3A SLC29A1 SLC34A2 SLC45A1 SMARCA4 SOX4 SPEN SPTY2D1 STAG2 STAT5B SYNE2 TAP1 TENM4 TENT5C TET1 TET2 TET3 TKTL2 TNFAIP3 TP53 TPCN1 TPM3 TRIOBP TRPM5 TRRAP TSHZ2 TSHZ3 TTC28 TTN USP9X VCP WDFY4 WDR81 ZAN ZDBF2 ZFHX3 ZNF208 ZNF536 ZNF727
